Paper: PMC9837035 (part 3 of 4)
Gene lists read by software from the paper's tables and supplementary files (Rummagene). Names were converted to human gene symbols, whatever the organism studied; row order is not kept.

Column: 41467_2022_35404_MOESM4_ESM.xlsx-Sup_Fig_9-Unnamed_29
Genes (860): AADAT, AARSD1, AATF, ABAT, ABCA2, ABCB9, ABCD1, ABCG2, ABHD15, ABHD3, ABHD6, ABR, ACACA, ACACB, ACAP1, ACBD7, ACLY, ACOT7, ACSBG1, ACSF2, ACSL1, ACTG1, ACTRT3, ACVR1B, ADAM22, ADAM8, ADAM9, ADAMTSL5, ADAP1, ADARB1, ADD3, ADGRE5, ADGRG1, AGAP2, AGO2, AGPAT2, AKAP13, AKR1B1, ALDH4A1, ALDH5A1, ALDOC, ALOX12, ALS2, AMACR, AMHR2, AMPD3, AMZ2, ANKH, ANKRD13B, ANKRD13D, ANO5, ANO6, ANXA11, ANXA5, ANXA6, ANXA9, AOC2, AP2B1, APH1B, APOBEC3D, APOBEC3G, AQP3, ARF3, ARG2, ARHGAP15, ARHGAP23, ARHGDIB, ARHGDIG, ARHGEF33, ARHGEF6, ARID5A, ARL17A, ARL17B, ARL4D, ARMCX1, ARMH4, ARRB1, ARSB, ASIC4, ASPH, ASRGL1, ASS1, ATP2B1, ATP6V0A1, ATP6V0E2, B3GALNT1, BAIAP2, BBS5, BCL7A, BCR, BECN1, BEX3, BIK, BIN2, BLMH, BLTP2, BOP1, BRCA1, BRI3BP, BST2, C11orf96, C17orf75, C4orf46, C8G, CA8, CAB39L, CABLES1, CACNB1, CALHM2, CAMK1, CAMK1D, CAMKK1, CASC3, CASKIN2, CASP10, CASS4, CAVIN1, CBFB, CBX6, CCDC137, CCDC85C, CCR10, CCR4, CD247, CD83, CDC14B, CDC42EP4, CDC6, CDH24, CDK12, CDK15, CEBPA, CELF2, CELSR3, CEP164, CEP55, CERCAM, CERK, CHM, CHRNA5, CHST14, CIBAR1, CILK1, CKMT1B, CLCN7, CLIP1, CLSTN1, CMTM3, CNN3, CNNM1, CNNM4, CNP, CNTNAP1, COA3, COASY, COL15A1, COL2A1, COL9A2, COMMD5, COPRS, CORO1A, CPD, CPED1, CPSF1, CR2, CRACD, CRLF1, CROCC, CRYAB, CRYBG1, CRYBG3, CRYZ, CSF1, CSF2RB, CSRP1, CTIF, CTNNBL1, CTSH, CTSS, CWC25, CYBA, CYC1, CYP27B1, CYP2W1, CYP4F12, CYRIA, CYSTM1, CYTH1, DAPK1, DBI, DBN1, DDN, DEF6, DHRS13, DIRAS1, DIXDC1, DLL3, DNAJC12, DNAJC7, DNMBP, DNMT3B, DOCK2, DOCK8, DOCK9, DOK2, DOK3, DPF1, DPF3, DPY19L2, DPYSL2, DSG2, DTWD2, DUSP14, DUSP3, DUSP5, DUSP7, DYNLT3, DYSF, EAF2, EEIG1, EFNA3, EFNA4, EGR1, EHD4, EIF1, ELAPOR2, ELMO2, ELOVL2, EMILIN1, EMILIN2, EPAS1, ERAL1, ERMP1, ESR2, ETV4, EVPL, EXOG, EXOSC4, EXTL3, EYA1, EZH1, FABP5, FAM162B, FAM178B, FAM222A, FAM222B, FAM78A, FBF1, FBLN2, FBXO16, FBXO6, FCGR2A, FCHO1, FCHSD1, FERMT1, FES, FGD3, FGFR1, FGFR4, FLNB, FLOT2, FLYWCH2, FMNL1, FNIP2, FSCN1, FSD1L, FUT8, FZR1, GAB2, GABARAPL1, GADD45B, GALC, GALK1, GALNS, GALNT7, GAS6, GCH1, GCNT1, GCSAML, GDAP1, GFOD1, GGT1, GGT7, GHDC, GIPC1, GIT1, GLCE, GLI4, GLIPR2, GLRX, GM2A, GMFG, GMIP, GNB1L, GNG10, GNPTAB, GOLGA6L10, GOLM1, GOSR1, GPC5, GPR146, GPRC5B, GPSM1, GPSM3, GPT2, GPX3, GRB10, GRB2, GRK3, GRTP1, GSAP, GSTA4, GSTM1, GSTM2, GSTM4, H2AC14, HDGFL3, HEPACAM2, HK2, HLA-A, HLA-B, HLA-F, HOMER2, HPCAL1, HS1BP3, HS6ST1, HSBP1L1, HSD17B1, HSD17B7, HSF1, HSPA2, HTD2, HYAL3, ICAM1, ICAM3, IDS, IFI27, IFI27L2, IFI30, IFI35, IFI6, IFITM1, IFITM2, IFITM3, IFRD1, IGF2BP1, IGFBP4, IGSF8, IKZF4, IL1RAP, IL1RN, IL9R, INKA1, INPP5A, IQGAP1, IRAK3, IRF2BP2, IRF6, IRS1, IRS2, IRX5, ITGB7, ITM2A, ITPK1, ITPR1, ITPR2, JRK, JUP, KAT2A, KCNAB2, KCNH4, KCTD1, KCTD15, KCTD17, KHDRBS3, KIAA0513, KIF21B, KIF5A, KLHL11, KLHL6, KLRG2, KRT10, KRT13, KRT19, L2HGDH, LAMC3, LANCL3, LCN10, LCP1, LCP2, LGALS9, LIF, LIN28B, LIPE, LLGL2, LMBRD2, LMCD1, LMO4, LONRF1, LONRF2, LPCAT2, LPIN1, LRP6, LRRC27, LRRC37B, LRRC61, LRRC8C, LTBP2, LY6E, LYRM9, LYSMD2, LZTS3, MAD1L1, MAGED1, MAGEF1, MAGI1, MAGI3, MAK, MAML2, MAP1A, MAPK12, MAPK15, MAPK8IP1, MAPKBP1, MARCHF2, MARCKSL1, MAST1, MAX, MC1R, MCF2L2, MCU, ME2, MED1, MED24, MEI1, MEIS2, MESP2, METRNL, MEX3B, MFGE8, MFSD2A, MFSD6, MGAT4A, MGAT5, MGST1, MLLT11, MLX, MPDZ, MPZL1, MRI1, MROH6, MRPL45, MRPS7, MRTFB, MSL3, MT1X, MTSS2, MVP, MXRA7, MYD88, MYEF2, MYO1D, MYO6, NAAA, NAGLU, NBPF1, NBPF26, NBPF8, NBPF9, NBR1, NCF4, NCKAP5L, NCR3LG1, NECTIN1, NECTIN2, NEFH, NEK3, NEO1, NF1, NFATC2, NFKBIZ, NHERF1, NIBAN1, NIN, NIPA1, NKIRAS2, NLE1, NLK, NMT2, NOTCH2, NOTCH2NLB, NPAS1, NPLOC4, NPY1R, NQO1, NR1D1, NR1H3, NR4A1, NRBP2, NRGN, NRM, NRSN2, NSMF, NSRP1, NT5C2, NT5C3B, NTRK1, NUDT14, NUDT8, OAF, OGFRL1, OLIG1, OPLAH, ORMDL3, OSBPL3, OSGIN1, OSM, OTX1, P3H4, PALM2AKAP2, PAPLN, PAPSS1, PAQR7, PAQR8, PCBD1, PCBP4, PCSK9, PDE6G, PDIA2, PDLIM1, PEA15, PECR, PET117, PGAP4, PGGHG, PHLPP2, PIK3R1, PITPNC1, PITPNM1, PITPNM2, PJA1, PKIA, PKM, PLCE1, PLD1, PLEC, PLEKHA5, PLEKHH2, PLEKHO2, PLIN5, PLPP4, PLPPR2, PM20D2, POLDIP2, POLR3B, PORCN, POU4F1, PPARGC1B, PPID, PPIP5K1, PPM1F, PPM1H, PPM1M, PPP1R18, PPP1R1B, PREX1, PRKAG2, PRKD3, PROCR, PROSER2, PRR29, PRSS57, PRXL2A, PRXL2C, PSAT1, PSD4, PSMB8, PSMB9, PSMC3IP, PSMD11, PSMD3, PSME3, PTGER3, PTGR1, PTK2, PTPN1, PTPN22, PTPN6, PTPN9, PTPRE, PTPRS, PUF60, PYCARD, PYGL, QPRT, QSOX1, RAB29, RAB30, RAB3A, RAB3IP, RAB5C, RABEP2, RAD50, RAD51D, RAMP2, RAPGEF2, RAPGEFL1, RARA, RARG, RASL11A, RASSF3, RASSF5, RAVER2, RBM47, RBMS1, RCBTB2, RDM1, REC8, RELL2, RENBP, RERE, RETREG3, RFXAP, RGS10, RGS14, RGS19, RGS3, RHBDL1, RHEBL1, RHEX, RHOBTB2, RHOT1, RHPN1, RIMS3, RNF125, RNF130, RNF144B, RNF157, ROBO3, RPL22L1, RPL23, RPL23A, RPL27, RPTOR, RSKR, RTKN, RTN4RL2, RUNDC1, S100A11, SACK1A, SAMD5, SAMHD1, SAMSN1, SAPCD2, SAT1, SCAMP4, SCAPER, SCN2A, SCRIB, SDSL, SEC31B, SEMA4A, SEMA4D, SEMA6B, SEPTIN9, SERHL2, SERINC5, SESN2, SETD7, SGK3, SGPL1, SGPP1, SGTB, SH2D2A, SH3BGRL2, SH3BP1, SH3KBP1, SHB, SIGLEC6, SIPA1L1, SKP2, SLAIN1, SLC12A8, SLC16A9, SLC25A12, SLC25A19, SLC25A23, SLC25A29, SLC25A30, SLC25A43, SLC25A48, SLC27A1, SLC29A2, SLC29A3, SLC2A11, SLC2A3, SLC35B2, SLC35D1, SLC35F2, SLC37A1, SLC38A1, SLC38A12, SLC39A11, SLC39A14, SLC39A6, SLC45A4, SLC46A1, SLC52A2, SLC7A6, SLC9A5, SLFN13, SMARCE1, SMIM30, SMIM7, SMPDL3B, SNRPN, SNTB2, SOCS7, SORT1, SOX4, SPAG5, SPATA13, SPATS2, SPHK1, SPI1, SPINDOC, SPON2, SPTAN1, SPTBN1, SSBP2, SSH2, ST3GAL4, STAC3, STAP1, STAR, STAT3, STAT5A, STAT5B, STC2, STING1, STK26, STMN3, STON2, STXBP6, SUPT6H, SUZ12, SWAP70, SYBU, SYCP2, SYCP2L, TAFA2, TANC1, TAOK1, TAP1, TARBP1, TBC1D3D, TBKBP1, TCAF1, TCEAL3, TCEAL8, TCEAL9, TCF4, TDRKH, TEAD4, TEFM, TERT, TESK2, TESPA1, TEX19, TGFB3, TGFBR1, THEM6, TIMP3, TIRAP, TM6SF1, TMC5, TMEM106A, TMEM14A, TMEM182, TMEM185A, TMEM273, TMEM38A, TMEM65, TMEM97, TMEM98, TNFRSF10D, TNFRSF21, TNFRSF25, TNFRSF8, TONSL, TOP1MT, TOP2A, TP53I13, TPD52, TPM4, TPO, TPPP, TRAF3, TRAF4, TRAF5, TRAM2, TRIB3, TRIM16, TRIM3, TRIM46, TRIM6, TRIM65, TRIM69, TRPV3, TSEN54, TSNARE1, TSPAN10, TSPAN6, TSPYL2, TTC7A, TTLL3, TTYH2, TUBB2A, TUBB2B, TUBG1, TUBG2, TUT4, TWF2, UAP1L1, UBASH3A, UBASH3B, UCHL1, UNC119, UNC13B, USP13, USP51, UTP6, VAMP1, VAT1, VAV1, VMA12, VOPP1, VPS25, VWA5A, WARS1, WDFY2, WIPF1, WNT3, WSB1, ZBED3, ZDHHC18, ZDHHC23, ZFP41, ZFTA, ZNF22, ZNF286A, ZNF30, ZNF430, ZNF431, ZNF559, ZNF689, ZNF7, ZNF707, ZNF711, ZNF823

Column: 41467_2022_35404_MOESM4_ESM.xlsx-Sup_Fig_9-Unnamed_30
Genes (842): AADAT, AARSD1, ABAT, ABCA2, ABCB9, ABCD1, ABCG2, ABHD15, ABHD3, ABHD6, ABR, ACACB, ACAP1, ACBD7, ACLY, ACOT7, ACSBG1, ACSF2, ACSL1, ACTG1, ACTRT3, ACVR1B, ADAM22, ADAM8, ADAM9, ADAMTSL5, ADAP1, ADARB1, ADD3, ADGRG1, AGAP2, AGO2, AGPAT2, AKAP13, AKR1B1, ALDH4A1, ALDH5A1, ALDOC, ALOX12, ALS2, AMACR, AMHR2, AMPD3, AMZ2, ANKH, ANKRD13B, ANKRD13D, ANO5, ANO6, ANXA11, ANXA5, ANXA6, ANXA9, AOC2, AP2B1, APH1B, APOBEC3D, APOBEC3G, AQP3, ARF3, ARG2, ARHGAP15, ARHGDIB, ARHGDIG, ARHGEF33, ARHGEF6, ARID5A, ARL17A, ARL17B, ARL4D, ARMCX1, ARMH4, ARRB1, ARSB, ASIC4, ASPH, ASRGL1, ASS1, ATP2B1, ATP6V0A1, ATP6V0E2, B3GALNT1, BAIAP2, BBS5, BCL7A, BCR, BECN1, BEX3, BIK, BIN2, BLMH, BLTP2, BOP1, BRCA1, BRI3BP, BST2, C11orf96, C17orf75, C4orf46, C8G, CA8, CAB39L, CABLES1, CACNB1, CALHM2, CAMK1, CAMK1D, CAMKK1, CASC3, CASKIN2, CASP10, CASS4, CAVIN1, CBFB, CBX6, CCDC137, CCDC85C, CCR10, CCR4, CD247, CD83, CDC14B, CDC42EP4, CDC6, CDH24, CDK12, CDK15, CEBPA, CELF2, CELSR3, CEP164, CEP55, CERCAM, CERK, CHM, CHRNA5, CHST14, CIBAR1, CILK1, CKMT1B, CLCN7, CLIP1, CLSTN1, CMTM3, CNN3, CNNM1, CNNM4, CNP, CNTNAP1, COA3, COASY, COL15A1, COL2A1, COL9A2, COMMD5, COPRS, CORO1A, CPD, CPED1, CPSF1, CR2, CRACD, CRLF1, CROCC, CRYAB, CRYBG3, CRYZ, CSF1, CSF2RB, CSRP1, CTIF, CTNNBL1, CTSH, CTSS, CYBA, CYC1, CYP27B1, CYP2W1, CYP4F12, CYRIA, CYSTM1, CYTH1, DAPK1, DBI, DBN1, DDN, DEF6, DHRS13, DIRAS1, DIXDC1, DLL3, DNAJC12, DNAJC7, DNMBP, DNMT3B, DOCK2, DOCK8, DOCK9, DOK2, DOK3, DPF1, DPF3, DPY19L2, DPYSL2, DSG2, DTWD2, DUSP3, DUSP5, DUSP7, DYNLT3, DYSF, EAF2, EEIG1, EFNA3, EFNA4, EGR1, EHD4, EIF1, ELAPOR2, ELMO2, ELOVL2, EMILIN1, EMILIN2, EPAS1, ERAL1, ERMP1, ESR2, ETV4, EVPL, EXOG, EXOSC4, EXTL3, EYA1, EZH1, FABP5, FAM162B, FAM178B, FAM222A, FAM222B, FAM78A, FBF1, FBLN2, FBXO16, FBXO6, FCGR2A, FCHO1, FCHSD1, FERMT1, FES, FGD3, FGFR1, FGFR4, FLNB, FLOT2, FLYWCH2, FMNL1, FNIP2, FSCN1, FSD1L, FUT8, FZR1, GAB2, GABARAPL1, GADD45B, GALC, GALK1, GALNS, GALNT7, GAS6, GCH1, GCNT1, GCSAML, GDAP1, GFOD1, GGT1, GGT7, GHDC, GIPC1, GIT1, GLCE, GLI4, GLIPR2, GLRX, GM2A, GMFG, GMIP, GNB1L, GNG10, GNPTAB, GOLM1, GOSR1, GPC5, GPR146, GPRC5B, GPSM1, GPSM3, GPT2, GPX3, GRB10, GRB2, GRK3, GRTP1, GSAP, GSTA4, GSTM1, GSTM2, GSTM4, HDGFL3, HEPACAM2, HFE, HK2, HLA-A, HLA-B, HLA-F, HOMER2, HPCAL1, HS1BP3, HS6ST1, HSBP1L1, HSD17B1, HSD17B7, HSF1, HSPA2, HYAL3, ICAM1, ICAM3, IDS, IFI27, IFI27L2, IFI30, IFI35, IFI6, IFITM1, IFITM2, IFITM3, IFRD1, IGF2BP1, IGFBP4, IGSF8, IKZF4, IL1RAP, IL1RN, IL9R, INKA1, INPP5A, IQGAP1, IRAK3, IRF2BP2, IRF6, IRS1, IRS2, IRX5, ITGB7, ITM2A, ITPK1, ITPR1, ITPR2, JRK, JUP, KAT2A, KCNAB2, KCNH4, KCTD1, KCTD15, KCTD17, KHDRBS3, KIAA0513, KIF21B, KIF5A, KLHL11, KLHL23, KLHL6, KLRG2, KRT10, KRT13, KRT19, L2HGDH, LAMC3, LANCL3, LCN10, LCP1, LCP2, LGALS9, LIF, LIN28B, LIPE, LLGL2, LMBRD2, LMCD1, LMO4, LONRF1, LONRF2, LPCAT2, LPIN1, LRP6, LRRC27, LRRC37B, LRRC61, LRRC8C, LTBP2, LY6E, LYRM9, LYSMD2, LZTS3, MAD1L1, MAGED1, MAGEF1, MAGI1, MAGI3, MAK, MAML2, MAP1A, MAPK12, MAPK15, MAPK8IP1, MAPKBP1, MARCKSL1, MAST1, MAX, MC1R, MCF2L2, MCU, ME2, MED1, MED24, MEI1, MEIS2, MESP2, METRNL, MEX3B, MFGE8, MFSD2A, MFSD6, MGAT4A, MGAT5, MGST1, MLLT11, MLX, MPDZ, MPZL1, MRI1, MROH6, MRPS7, MRTFB, MSL3, MT1X, MTSS2, MVP, MXRA7, MYD88, MYEF2, MYO1D, MYO6, NAAA, NAGLU, NBPF1, NBPF10, NBR1, NCF4, NCKAP5L, NCR3LG1, NECTIN1, NECTIN2, NEFH, NEK3, NEO1, NF1, NFATC2, NFKBIZ, NHERF1, NIBAN1, NIN, NIPA1, NKIRAS2, NLE1, NLK, NMT2, NOTCH2, NPAS1, NPLOC4, NPY1R, NQO1, NR1D1, NR1H3, NR4A1, NRBP2, NRGN, NRM, NRSN2, NSMF, NSRP1, NT5C2, NT5C3B, NTRK1, NUDT14, NUDT8, OAF, OGFRL1, OLIG1, OPLAH, ORMDL3, OSBPL3, OSGIN1, OSM, OTX1, P3H4, PALM2AKAP2, PAPLN, PAPSS1, PAQR7, PAQR8, PCBD1, PCBP4, PCSK9, PDE6G, PDIA2, PDLIM1, PEA15, PECR, PET117, PGAP4, PGGHG, PHLPP2, PIK3R1, PITPNC1, PITPNM1, PITPNM2, PJA1, PKIA, PKM, PLCE1, PLD1, PLEC, PLEKHA5, PLEKHH2, PLEKHO2, PLIN5, PLPP4, PM20D2, POLDIP2, POLR3B, PORCN, POU4F1, PPARGC1B, PPID, PPIP5K1, PPM1F, PPM1H, PPM1M, PPP1R18, PPP1R1B, PREX1, PRKAG2, PRKD3, PROCR, PROSER2, PRR29, PRSS57, PRXL2A, PRXL2C, PSAT1, PSD4, PSMB8, PSMB9, PSMC3IP, PSMD11, PSMD3, PSME3, PTGER3, PTGR1, PTK2, PTPN1, PTPN22, PTPN6, PTPN9, PTPRE, PTPRS, PUF60, PYCARD, PYGL, QPRT, QSOX1, RAB29, RAB30, RAB3A, RAB3IP, RAB5C, RABEP2, RAD50, RAD51D, RAMP2, RAPGEF2, RAPGEFL1, RARA, RARG, RASL11A, RASSF3, RASSF5, RAVER2, RBM47, RBMS1, RCBTB2, REC8, RELL2, RENBP, RERE, RETREG3, RFXAP, RGS10, RGS14, RGS19, RGS3, RHBDL1, RHEBL1, RHEX, RHOBTB2, RHOT1, RHPN1, RIMS3, RNF125, RNF130, RNF144B, RNF157, ROBO3, RPL22L1, RPL23, RPL23A, RPL27, RPP14, RPTOR, RSKR, RTKN, RTN4RL2, RUNDC1, S100A11, SACK1A, SAMD5, SAMHD1, SAMSN1, SAPCD2, SAT1, SCAMP4, SCAPER, SCN2A, SCRIB, SDSL, SEC31B, SEMA4A, SEMA4D, SEMA6B, SERHL2, SERINC5, SESN2, SETD7, SGK3, SGPL1, SGPP1, SGTB, SH2D2A, SH3BGRL2, SH3BP1, SH3KBP1, SHB, SIGLEC6, SIPA1L1, SKP2, SLAIN1, SLC12A8, SLC16A9, SLC25A12, SLC25A19, SLC25A23, SLC25A29, SLC25A30, SLC25A43, SLC25A48, SLC27A1, SLC29A2, SLC29A3, SLC2A11, SLC2A3, SLC35B2, SLC35D1, SLC35F2, SLC37A1, SLC38A1, SLC38A12, SLC39A11, SLC39A14, SLC39A6, SLC45A4, SLC46A1, SLC52A2, SLC7A6, SLC9A5, SLFN13, SMARCE1, SMIM7, SMPDL3B, SNRPN, SNTB2, SORT1, SOX4, SPAG5, SPATA13, SPATS2, SPHK1, SPI1, SPINDOC, SPON2, SPTAN1, SPTBN1, SSBP2, SSH2, ST3GAL4, STAC3, STAP1, STAR, STAT3, STAT5A, STAT5B, STC2, STING1, STK26, STMN3, STON2, STXBP6, SUPT6H, SUZ12, SWAP70, SYBU, SYCP2, SYCP2L, TAFA2, TANC1, TAOK1, TAP1, TARBP1, TBKBP1, TCAF1, TCEAL3, TCEAL8, TCEAL9, TCF4, TDRKH, TEAD4, TEFM, TERT, TESK2, TESPA1, TEX19, TGFB3, TGFBR1, THEM6, TIMP3, TIRAP, TM6SF1, TMC5, TMEM106A, TMEM14A, TMEM182, TMEM185A, TMEM273, TMEM38A, TMEM65, TMEM97, TMEM98, TNFRSF10D, TNFRSF21, TNFRSF25, TNFRSF8, TONSL, TOP1MT, TOP2A, TP53I13, TPD52, TPM4, TPO, TPPP, TRAF3, TRAF4, TRAF5, TRAM2, TRIB3, TRIM16, TRIM3, TRIM46, TRIM6, TRIM65, TRIM69, TRPV3, TSEN54, TSNARE1, TSPAN10, TSPAN6, TSPYL2, TTC7A, TTLL3, TTYH2, TUBB2A, TUBB2B, TUBG1, TUBG2, TUT4, TWF2, UAP1L1, UBASH3A, UBASH3B, UCHL1, UNC119, UNC13B, USP13, USP51, UTP6, VAMP1, VAT1, VAV1, VMA12, VOPP1, VPS25, VWA5A, WARS1, WDFY2, WIPF1, WNT3, WSB1, ZBED3, ZDHHC18, ZDHHC23, ZFP41, ZFTA, ZNF22, ZNF286A, ZNF30, ZNF430, ZNF431, ZNF559, ZNF689, ZNF7, ZNF707, ZNF711, ZNF823

Column: 41467_2022_35404_MOESM4_ESM.xlsx-Sup_Fig_9-Unnamed_34
Genes (688): A4GALT, AACS, AARSD1, AATF, ABCG2, ABHD15, ACACB, ACADSB, ACAP1, ACBD7, ACLY, ACSBG1, ACSL1, ACSS1, ADARB1, ADCY3, ADGRG1, ADM2, AGO4, AGPAT2, AIG1, AK1, AK4, AKAP12, AKR7A3, ALDH1B1, ALDH4A1, ALDH5A1, ALDOC, ALKBH3, ALOX12, AMER1, AMZ2, ANKEF1, ANKRD13B, ANO5, ANXA9, APC2, APOL1, APOL4, APP, ARHGAP23, ARHGAP5, ARHGAP9, ARHGDIG, ARHGEF37, ARMH4, ARRDC4, ASAH2B, ASB13, ASS1, ATP1A3, ATP1B2, ATP2B1, ATP6V0A1, AVP, B3GALNT1, B3GNT5, BBS12, BCL7A, BCR, BDH1, BECN1, BID, BIK, BLMH, BOK, BRCA1, BSPRY, BST2, BTNL9, C11orf21, C11orf96, C1orf74, C8G, CA8, CABLES1, CAMK1D, CAPRIN2, CASP3, CASP6, CASS4, CBX2, CBX4, CBX8, CCDC121, CCDC136, CCDC137, CCDC15, CCDC200, CCDC34, CCDC50, CCDC85C, CCDC86, CCR10, CD247, CD33, CD40, CD83, CDC14B, CDC42EP4, CDCA7L, CDH1, CDH24, CDIP1, CDK5R1, CDK6, CDKN2AIP, CEBPA, CELSR2, CELSR3, CENPX, CEP41, CGREF1, CHCHD6, CHRNA5, CIART, CIBAR1, CKB, CLCN2, CLDN12, CLU, CNKSR2, CNP, CNTD1, CNTNAP1, COA3, COASY, COL2A1, COPRS, CPD, CPED1, CR2, CRISP2, CRLF3, CROCC, CRYBG1, CSF1, CSF2RB, CSRP1, CTIF, CTNNBL1, CTNND1, CTSH, CWC25, CYBA, CYBRD1, CYP1B1, CYP2S1, CYRIA, CYTL1, DAAM1, DENND2D, DHRS11, DIRAS1, DIXDC1, DNAJA4, DNAJC25, DNAJC7, DOCK8, DOK3, DSG2, DUSP2, DUSP3, DYSF, EEIG2, EFNA4, EHHADH, EIF1, EMILIN1, ENG, EPHX1, EPHX2, EPOP, ERAL1, ERBB2, ERFE, ERICH2, ESRRG, ETS2, ETV6, EVPL, EZH1, FAM117B, FAM162B, FAM178B, FAM89A, FBF1, FBXO16, FBXO6, FBXW9, FCGR2A, FCHO1, FGFR1, FGFR3, FGFR4, FGFRL1, FGGY, FHDC1, FMNL1, FMNL2, FNIP2, FSD1L, FUT8, FZD5, GAD1, GAL, GALC, GALM, GAS6, GATD1, GBGT1, GCH1, GDAP1, GGT1, GHDC, GIT1, GJD3, GKAP1, GLB1L2, GLCE, GNA15, GNAQ, GOLGA8B, GOT1, GPHN, GPLD1, GPR146, GPR63, GPR85, GPRC5B, GPT2, GPX3, GRB10, GRK3, GRTP1, GSDMB, GSTM1, GSTM2, GSTM4, H2AC14, HDAC11, HES2, HK1, HK2, HLA-B, HLA-F, HOMER2, HPS4, HSBP1L1, HSD3B7, HYAL3, ICA1, ICAM2, ICAM3, IFI27L2, IFI30, IFI35, IGF1R, IKZF3, IKZF4, IL12RB2, IL1RAP, IL2RB, IL7, INF2, INKA1, INTU, IQSEC2, IRAG2, IRF2BP2, IRF6, IRS2, ITGA2B, ITGA5, ITGB7, ITPR2, JAG1, JUP, KAT2A, KCNAB2, KCNH4, KCNK5, KCNQ4, KHDRBS3, KHK, KIAA1671, KIF21A, KIF26A, KLF15, KLHDC8B, KLHL11, KLHL26, KLRG2, KRT10, KRT13, L2HGDH, LAMC3, LAPTM4B, LCP2, LGALS9, LGR4, LHB, LIG3, LMLN, LONRF2, LPGAT1, LPIN1, LRP6, LRRC28, LTB4R, LTB4R2, LTBP2, LTBR, LTC4S, LYPLAL1, LYSMD2, LZTFL1, LZTS3, MAGI1, MAK, MAML2, MAN1A1, MAP3K13, MAP9, MAPKBP1, MCF2, MCRIP2, MCU, MED1, MED21, MED24, MEIOC, METRNL, MFHAS1, MFSD2A, MFSD6, MGAT5, MGST1, MGST2, MIEN1, MITF, MLX, MNS1, MOSPD3, MPZL1, MRC2, MROH6, MRPL12, MRPL45, MRPS7, MSANTD3, MTSS2, MUC1, MYEF2, MYO18A, MYO1D, NAGLU, NAT9, NBR1, NCF4, NCKAP1L, NCR3LG1, NDFIP1, NECTIN1, NEDD4L, NEO1, NF1, NFATC2, NFIC, NHERF1, NHLRC4, NIBAN1, NIN, NINJ1, NKIRAS2, NLE1, NMNAT3, NOC3L, NOL3, NOTCH2, NPAS1, NPIPA8, NPM2, NPY1R, NR2F2, NR6A1, NUCB2, NUDT8, ODF2L, OLIG1, ORMDL3, OSBPL5, OSGIN1, OSM, OSR2, OXNAD1, P2RX5, P2RX7, P2RY11, P2RY8, PALS2, PARD6G, PARP9, PAX9, PCBD1, PCOLCE, PCSK6, PCYT2, PDE6G, PDLIM1, PDZK1IP1, PEBP1, PECR, PEX12, PFKM, PGAP3, PGAP4, PGD, PHGDH, PHLDB1, PHLPP2, PIGW, PIM1, PITPNC1, PKIA, PLA2G12A, PLA2G4A, PLCG2, PLEKHH3, PLPP4, PLPPR3, PLSCR1, POF1B, POMC, POU4F1, PPAN-P2RY11, PPID, PPIF, PPIP5K1, PPM1E, PPM1F, PRKAG2, PRKAR2B, PRKCQ, PROCR, PROSER2, PRPF40B, PRR19, PRR22, PRR29, PRRG4, PRRT1, PRSS57, PSAT1, PSD4, PSMB8, PSMB9, PSMC3IP, PSMD11, PSME3, PTGDR2, PTGES3L-AARSD1, PTGR1, PTGR3, PTH2R, PTPRR, PWWP2B, PYCR1, RAB11FIP1, RAB3A, RAB3IL1, RAB3IP, RAB5C, RABGGTB, RARA, RASAL2, RASL11A, RASSF2, RASSF5, RAVER2, RDH10, RDM1, REEP2, RELL1, REPS2, RETREG3, RFK, RFXAP, RGS10, RGS14, RGS16, RHBDL1, RHOT1, RILPL2, RIMS3, RIN3, RIOX2, RIPOR3, RND1, RNF24, ROBO2, RPL19, RPL22L1, RPL23, RPL23A, RPL27, RPS6KL1, RSAD2, RSKR, RTKN, RUNDC1, RUNX1, SAMD9L, SCAPER, SCARB2, SCPEP1, SEC14L4, SEC31B, SELENBP1, SEMA3G, SEMA4A, SEMA4D, SEMA6B, SEPTIN9, SERHL2, SERINC5, SETD7, SFMBT1, SGK3, SGPL1, SH2D2A, SIAE, SIPA1L1, SLC10A4, SLC12A7, SLC16A9, SLC18B1, SLC19A1, SLC25A23, SLC25A29, SLC25A30, SLC26A1, SLC27A3, SLC29A1, SLC29A2, SLC29A3, SLC35F3, SLC37A1, SLC38A1, SLC39A3, SLC39A8, SLC40A1, SLC45A4, SLC66A2, SLC7A8, SLC9A5, SLC9A7, SLFN11, SMARCE1, SMIM30, SMIM43, SMPDL3B, SNAPC4, SOCS3, SORD, SOX21, SOX4, SPAG16, SPATA13, SPCS3, SPHK1, SPR, SRRD, SSH2, ST6GALNAC1, ST8SIA1, STAP1, STAR, STAT3, STAT5A, STAT5B, STEAP3, STK38L, STXBP1, STXBP6, SYBU, SYCP2L, SYK, SYNC, SYNE3, TAF7, TANC2, TAP1, TARBP1, TAS1R3, TBC1D12, TCAF1, TCAP, TDRKH, TEC, TEFM, TENT5B, TEX19, TFAP2C, TFIP11, TGFB3, TGFBR1, TGM2, THEM6, THEMIS2, TLCD4, TLN2, TM7SF3, TMEM106A, TMEM120A, TMEM121, TMEM123, TMEM131L, TMEM185A, TMEM201, TMEM52, TMEM53, TMEM65, TMEM97, TMPRSS9, TNFRSF10B, TNFRSF19, TNFRSF1A, TNFRSF1B, TNFRSF8, TNFSF13, TNRC18, TOP2A, TOP6BL, TP53RK, TPD52, TRAF3, TRAF5, TRIB3, TRIM16, TRIM29, TRIM32, TRIM6, TRIM7, TRIM71, TSEN54, TSHZ1, TSNARE1, TSPAN10, TSPAN13, TSPAN17, TSPAN33, TSTD1, TTC39A, TTC8, TUBA4A, TUBB4A, TUBG1, TUBG2, UBE2L6, ULBP1, UNC119, UQCRHL, UTP6, VAT1, VAV3, VGLL4, VMA12, VPS25, WARS1, WAS, WDR35, ZBTB18, ZNF100, ZNF273, ZNF35, ZNF431, ZNF675, ZNF680, ZNF689, ZNF708, ZNF717, ZNF74, ZNF772, ZNF823, ZNHIT3, ZSCAN31

Column: 41467_2022_35404_MOESM4_ESM.xlsx-Sup_Fig_9-Unnamed_35
Genes (674): A4GALT, AACS, AARSD1, ABCG2, ABHD15, ACACB, ACADSB, ACAP1, ACBD7, ACLY, ACSBG1, ACSL1, ACSS1, ADARB1, ADCY3, ADGRG1, ADM2, AGO4, AGPAT2, AIG1, AK1, AK4, AKAP12, AKR7A3, ALDH1B1, ALDH4A1, ALDH5A1, ALDOC, ALKBH3, ALOX12, AMER1, AMZ2, ANKEF1, ANKRD13B, ANO5, ANXA9, APC2, APOL1, APOL4, APP, ARHGAP5, ARHGAP9, ARHGDIG, ARHGEF37, ARMH4, ARRDC4, ASAH2B, ASB13, ASS1, ATP1A3, ATP1B2, ATP2B1, ATP6V0A1, AVP, B3GALNT1, B3GNT5, BBS12, BCL7A, BCR, BDH1, BECN1, BID, BIK, BLMH, BOK, BRCA1, BSPRY, BST2, BTNL9, C11orf21, C11orf96, C1orf74, C8G, CA8, CABLES1, CAMK1D, CAPRIN2, CASP3, CASP6, CASS4, CBX2, CBX4, CBX8, CCDC121, CCDC136, CCDC137, CCDC15, CCDC200, CCDC34, CCDC50, CCDC85C, CCDC86, CCR10, CD247, CD33, CD40, CD83, CDC14B, CDC42EP4, CDCA7L, CDH1, CDH24, CDIP1, CDK5R1, CDK6, CDKN2AIP, CEBPA, CELSR2, CELSR3, CEP41, CGREF1, CHCHD6, CHRNA5, CIART, CIBAR1, CKB, CLCN2, CLDN12, CLU, CNKSR2, CNP, CNTD1, CNTNAP1, COA3, COASY, COL2A1, COPRS, CPD, CPED1, CR2, CRISP2, CRLF3, CROCC, CSF1, CSF2RB, CSRP1, CTIF, CTNNBL1, CTNND1, CTSH, CYBA, CYBRD1, CYP1B1, CYP2S1, CYRIA, CYTL1, DAAM1, DENND2D, DIRAS1, DIXDC1, DNAJA4, DNAJC25, DNAJC7, DOCK8, DOK3, DSG2, DUSP2, DUSP3, DYSF, EEIG2, EFNA4, EHHADH, EIF1, EMILIN1, ENG, EPHX1, EPHX2, ERAL1, ERBB2, ERFE, ERICH2, ESRRG, ETS2, ETV6, EVPL, EZH1, FAM117B, FAM162B, FAM178B, FAM89A, FBF1, FBXO16, FBXO6, FBXW9, FCGR2A, FCHO1, FGFR1, FGFR3, FGFR4, FGFRL1, FGGY, FHDC1, FMNL1, FMNL2, FNIP2, FSD1L, FUT8, FZD5, GAD1, GAL, GALC, GALM, GAS6, GATD1, GBGT1, GCH1, GDAP1, GGT1, GHDC, GIT1, GJD3, GKAP1, GLB1L2, GLCE, GNA15, GNAQ, GOLGA8B, GOT1, GPHN, GPLD1, GPR146, GPR63, GPR85, GPRC5B, GPT2, GPX3, GRB10, GRK3, GRTP1, GSDMB, GSTM1, GSTM2, GSTM4, HDAC11, HES2, HK1, HK2, HLA-B, HLA-F, HOMER2, HPS4, HSBP1L1, HSD3B7, HYAL3, ICA1, ICAM2, ICAM3, IFI27L2, IFI30, IFI35, IGF1R, IKZF3, IKZF4, IL12RB2, IL1RAP, IL2RB, IL7, INF2, INKA1, INTU, IQSEC2, IRAG2, IRF2BP2, IRF6, IRS2, ITGA2B, ITGA5, ITGB7, ITPR2, JAG1, JUP, KAT2A, KCNAB2, KCNH4, KCNK5, KCNQ4, KHDRBS3, KHK, KIAA1671, KIF21A, KIF26A, KLF15, KLHDC8B, KLHL11, KLHL26, KLRG2, KRT10, KRT13, L2HGDH, LAMC3, LAPTM4B, LCP2, LGALS9, LGR4, LHB, LIG3, LMLN, LONRF2, LPGAT1, LPIN1, LRP6, LRRC28, LTB4R, LTB4R2, LTBP2, LTBR, LTC4S, LYPLAL1, LYSMD2, LZTFL1, LZTS3, MAGI1, MAK, MAML2, MAN1A1, MAP3K13, MAP9, MAPKBP1, MCF2, MCRIP2, MCU, MED1, MED21, MED24, MEIOC, METRNL, MFHAS1, MFSD2A, MFSD6, MGAT5, MGST1, MGST2, MIEN1, MITF, MLX, MNS1, MOSPD3, MPZL1, MRC2, MROH6, MRPL12, MRPS7, MSANTD3, MTSS2, MUC1, MYEF2, MYO18A, MYO1D, NAGLU, NAT9, NBL1, NBR1, NCF4, NCKAP1L, NCR3LG1, NDFIP1, NECTIN1, NEDD4L, NEO1, NF1, NFATC2, NFIC, NHERF1, NHLRC4, NIBAN1, NIN, NINJ1, NKIRAS2, NLE1, NMNAT3, NOC3L, NOL3, NOTCH2, NPAS1, NPM2, NPY1R, NR2F2, NR6A1, NUCB2, NUDT8, ODF2L, OLIG1, ORMDL3, OSBPL5, OSGIN1, OSM, OSR2, OXNAD1, P2RX5, P2RX7, P2RY11, P2RY8, PARD6G, PARP9, PAX9, PCBD1, PCOLCE, PCSK6, PCYT2, PDE6G, PDLIM1, PDZK1IP1, PEBP1, PECR, PEX12, PFKM, PGAP3, PGAP4, PGD, PHGDH, PHLDB1, PHLPP2, PIM1, PITPNC1, PKIA, PLA2G12A, PLA2G4A, PLCG2, PLEKHH3, PLPP4, PLPPR3, PLSCR1, POF1B, POMC, POU4F1, PPAN-P2RY11, PPID, PPIF, PPIP5K1, PPM1E, PPM1F, PRKAG2, PRKAR2B, PRKCQ, PROCR, PROSER2, PRPF40B, PRR19, PRR22, PRR29, PRRG4, PRRT1, PRSS57, PSAT1, PSD4, PSMB8, PSMB9, PSMC3IP, PSMD11, PSME3, PTGDR2, PTGES3L-AARSD1, PTGR1, PTGR3, PTH2R, PTPRR, PWWP2B, PYCR1, RAB11FIP1, RAB3A, RAB3IL1, RAB3IP, RAB5C, RABGGTB, RARA, RASAL2, RASL11A, RASSF2, RASSF5, RAVER2, RDH10, REEP2, RELL1, REPS2, RETREG3, RFK, RFXAP, RGS10, RGS14, RGS16, RHBDL1, RHOT1, RILPL2, RIMS3, RIN3, RIOX2, RIPOR3, RND1, RNF24, ROBO2, RPL19, RPL22L1, RPL23, RPL23A, RPL27, RPS6KL1, RSAD2, RSKR, RTKN, RUNDC1, RUNX1, SAMD9L, SCAPER, SCARB2, SCPEP1, SEC14L4, SEC31B, SELENBP1, SEMA3G, SEMA4A, SEMA4D, SEMA6B, SERHL2, SERINC5, SETD7, SFMBT1, SGK3, SGPL1, SH2D2A, SIAE, SIPA1L1, SLC10A4, SLC12A7, SLC16A9, SLC18B1, SLC19A1, SLC25A23, SLC25A29, SLC25A30, SLC25A48, SLC26A1, SLC27A3, SLC29A1, SLC29A2, SLC29A3, SLC35F3, SLC37A1, SLC38A1, SLC39A3, SLC39A8, SLC40A1, SLC45A4, SLC66A2, SLC7A8, SLC9A5, SLC9A7, SLFN11, SMARCE1, SMIM43, SMPDL3B, SNAPC4, SOCS3, SORD, SOX21, SOX4, SPAG16, SPATA13, SPCS3, SPHK1, SPR, SRRD, SSH2, ST6GALNAC1, ST8SIA1, STAP1, STAR, STAT3, STAT5A, STAT5B, STEAP3, STK38L, STXBP1, STXBP6, SYBU, SYCP2L, SYK, SYNC, SYNE3, TAF7, TANC2, TAP1, TARBP1, TAS1R3, TBC1D12, TCAF1, TCAP, TDRKH, TEC, TEFM, TENT5B, TEX19, TFAP2C, TFIP11, TGFB3, TGFBR1, TGM2, THEM6, THEMIS2, TLCD4, TLN2, TM7SF3, TMEM106A, TMEM120A, TMEM121, TMEM123, TMEM131L, TMEM185A, TMEM201, TMEM52, TMEM53, TMEM65, TMEM97, TMPRSS9, TNFRSF10B, TNFRSF19, TNFRSF1A, TNFRSF1B, TNFRSF8, TNFSF13, TNRC18, TOP2A, TOP6BL, TP53RK, TPD52, TRAF3, TRAF5, TRIB3, TRIM16, TRIM29, TRIM32, TRIM6, TRIM7, TRIM71, TSEN54, TSHZ1, TSNARE1, TSPAN10, TSPAN13, TSPAN17, TSPAN33, TSTD1, TTC39A, TTC8, TUBA4A, TUBB4A, TUBG1, TUBG2, UBE2L6, ULBP1, UNC119, UTP6, VAT1, VAV3, VGLL4, VMA12, VPS25, WARS1, WAS, WDR35, ZBTB18, ZNF100, ZNF273, ZNF35, ZNF431, ZNF668, ZNF675, ZNF680, ZNF689, ZNF708, ZNF717, ZNF74, ZNF772, ZNF823, ZSCAN31
